Paper: PMC9588904
Source: Rummagene, which extracts columns of genes from supplementary tables. Genes are given as human symbols even where the study used another organism, and not in the table's order.

Column: mmc4.xlsx-Sheet1-hgid
Caption: See also Figures S3, S4, and S5 and Tables S2 and **S9**  Table S9. Metformin versus control a-iCM DEGs, related to Figures 4 and 5
Genes (222): HNRNPM, ARSJ, THSD7B, RCSD1, NAMPT, PPARGC1B, ERRFI1, SYT4, SCD, TLR4, GLIPR1, KCNA1, FBXO32, VAT1, EMP1, CALHM5, NIPAL4, PNMA2, FLT1, RRAGD, XPO4, THOC1, DUSP1, BHLHE40, SESN2, SMARCA1, FBXO40, RBM3, SYT7, SRSF6, ADPRHL1, FGF10, CHAC1, TRA2A, RIMS3, C1QTNF6, CRISPLD1, SGTB, CMTM5, EIF4A2, SACK1G, NCOA5, LAMP3, BDNF, EML2, NGF, PTX3, FNTB, MB, PVR, RAB7B, TCTA, MGLL, CCN1, NAP1L3, IKBIP, IVNS1ABP, PLXDC2, LANCL2, SFPQ, HNMT, OXTR, ATF5, ZNF436, SLC16A14, SYT13, H2BC21, BEX1, RBMX, CMTM4, SLC7A11, NXPH2, GRPEL2, HMOX1, LARP6, PIK3R3, NMRK2, DSG2, STAG1, SLC2A3, SV2A, SLN, LUC7L3, IFT20, MTHFD2, RGS4, PDCD1LG2, ST6GALNAC5, NTAQ1, TXNIP, SRXN1, EPM2AIP1, CA3, PCDHGB6, LAMA1, RENBP, ATF3, LYPD1, DSEL, CD44, DDIT4, FUS, GALNT5, GDF15, RAB9B, SYTL5, AKT3, CD274, GPT2, NREP, SLC1A5, TNNT2, SERPINE1, UGCG, PLCD1, PARM1, PIGM, NRK, TRIB3, CCDC50, B3GNT5, SLC6A8, DGKI, MAP2, KLF9, HAS2, ARG2, CLMP, IRS2, TRPV2, CPVL, OGN, GNG7, ST8SIA4, SLC6A17, SERTAD2, P4HA2, GUCY1A1, DDIT3, CLDN1, ENO2, NUPR1, CYTH2, CTPS1, PFKFB2, SNAPC3, PFN2, PPP1R3B, CRYAB, KCNJ5, SULT1E1, C1orf21, WTAP, KLF6, PIM1, COX20, ANK3, CYP4X1, PCK2, SRSF3, BACH1, HMGA1, VEGFA, RAB3IL1, INHBA, ASNS, EFNB2, FLRT2, YARS1, ICAM1, TNNI1, DKK2, TERF1, CHTOP, PMAIP1, FZD1, DHRS9, FKBP7, SLC1A4, LIX1, GPI, DHFR, L3MBTL2, TUBB2B, KCTD12, YBX3, RBM4B, PPTC7, GREM1, AREG, NRXN3, COL8A1, EPAS1, ENY2, FAM13B, COQ7, CTH, CKM, LRRC17, ITGB3, ST7, IRF6, EPHA7, ACSM3, ASB11, F2RL2, PAFAH1B1, IL1RAP, SHMT2, HHATL, UBE2L6, EIF4B, AARS1, HBEGF, FIBIN, LPL, PDLIM3, CYSTM1, PSAT1, ARRDC4, FAP, TGFBI

Column: mmc3.xlsx-Genes_showing_DE_in_AFR_vs_SR-hgid; mmc3.xlsx-Genes_showing_DE_in_AFR_vs_SR-hgnc_symbol
Caption: ∗p < 0.05. See also Figures S1, S5, and S7 and Tables S1 and **S8**  Table S8. Human AF DEGs, related to Figure 2
Genes (446): NIBAN2, EMC4, PSMG1, TGFBR3, OLA1, PPTC7, NECAB1, PITPNM2, SHB, CDH2, HCN4, ALKBH8, B3GALT2, MSS51, PANK4, PLEKHM2, FAAP100, OSTM1, COL3A1, IRAK3, SEC61A1, NR0B2, USP10, COX8A, CD53, ZNF302, LDHB, ATP11A, ATP6V1G2, ATP5F1E, DHX37, SLC43A3, ANKRD11, FBXW5, TEAD2, AP3D1, DYNLT2B, CFL1, TERF2IP, ZBTB44, CNTF, FAM3C, GAS6, TNIP1, ANGPTL1, GRAMD4, S1PR1, ZMPSTE24, CUL4A, TASP1, SDHD, HEG1, TMCC2, RRS1, JAG2, MS4A4A, DESI2, FDFT1, PRODH, PCCB, AMZ2, CYBC1, KRCC1, LCN10, SORBS2, FYCO1, FZD5, TMEM214, PPP6R2, ZNF608, GNAL, MYO9B, CHGB, INHBB, HADHA, DHX29, SGCD, HSD17B8, DPYSL3, PAPPA, KCNIP2, UQCRH, FBXO31, CNR1, PRKAB2, PLEKHA2, AVEN, NUP210, C1orf122, RAB4A, GOLGA4, MTA1, SHMT2, TPPP3, LRRC59, DENND2A, SDSL, RAB32, NAP1L5, TM7SF2, CCSAP, ZNF875, DGLUCY, FGFBP2, AP1B1, LRRC14B, FGF12, SBDS, RFLNB, IFT122, VOPP1, SNX17, MAST2, TPCN2, ANKRD1, SLC27A6, PCGF5, KDELR2, TIA1, SNN, HPN, KLC2, ZNF564, RASD2, FBRSL1, THOP1, SLC30A1, TEX2, BTF3L4, OXCT1, SEC13, SEL1L, MRPL13, PRKG1, MS4A6A, SRRM1, RANGAP1, PAIP2B, EPS15L1, ALDH5A1, RASSF8, NSMF, SGTA, SHISA3, TPD52, LY6G5B, QSOX1, COL23A1, MRPS35, EDF1, B4GAT1, SELENOK, CYP26B1, ACTA1, SLC25A16, CHADL, RPL8, ADAP2, SYDE1, PTEN, C8orf88, CCSER1, SUPV3L1, COPE, MLLT1, SOCS7, CDC37L1, RACK1, TNK2, C1QTNF1, THAP10, TRAM2, ESRRA, LCN6, CLPX, FZR1, GALNT15, KLHDC8B, RNF216, CLIP1, MDK, TTC23, MBD3, PTGES2, TMEM71, POLR3GL, CCDC69, VCAN, KDM3B, PTPN23, OGDH, PRRC2B, SEMA4D, RAP1GAP2, KRT10, PMF1, PSMA6, RCBTB1, NDFIP2, PDE4C, ECSCR, RBPMS2, BACC1, PPIL4, SOX15, LONRF1, PDLIM5, KCTD6, GNAO1, CEP126, KCTD7, RTN4R, DPH3, MPV17, CEP20, PGBD4, WNT2B, LGR4, HMGN2, OSER1, SEC22B, LIAS, LAMA5, PSMC5, ILF3, ELN, MRPL44, BAG1, TRIM23, STARD7, NT5DC2, PTH1R, UBE2Z, BMP1, PSMB1, SLC17A9, NKX3-1, DHRS11, PSMD6, USP54, FHOD1, HMGXB3, SAMSN1, C1orf50, POLD4, MYBBP1A, ZNF318, UBA7, CMPK1, RPS6, HOPX, MSI2, CCDC12, FXYD1, COX7A2, PPIL1, POPDC1, RELA, NRIP2, VAMP8, FGF9, SURF4, KIF22, SYT7, TMEM167B, STAT4, LDHA, WDR82, PTMS, PPP1R12C, THYN1, SLC16A14, RPS11, IMPDH1, SRSF8, LRRC2, TGFB1I1, ARRB2, IFT74, CSDC2, CALU, HINT1, WBP1, ASAH1, GRK5, CAMK2D, TMOD1, LMAN2L, ITGA5, MPI, HMGXB4, FGF1, ICA1L, COX17, FBXL5, TLE5, CXCL12, COL1A1, MTR, ARHGDIA, ODC1, CALHM2, TUBB4A, LMOD2, ARHGEF17, HM13, SNX22, CACNB2, ETV4, ATOSB, SMAD5, MPC1, COPS5, MIEN1, DIRAS1, ITPK1, DYRK1B, CALM2, CYBA, JAK2, IFT22, COLQ, PFKL, COPG1, COX7C, POPDC3, UAP1, NECTIN1, SHARPIN, PRKACB, FKBP5, LGALS8, DBNL, CAVIN2, NID1, PSIP1, HMG20B, SLC37A4, CYTH3, IL11RA, MEDAG, KLHDC9, TECPR1, ENO1, NTN1, ANKRD33B, GRSF1, RIMKLA, BAK1, SF3B6, ZMYM5, SDC2, SLC40A1, RABL6, SLC25A28, E2F3, ZKSCAN5, SELENOI, NPAS2, SLC39A7, PRPF6, HDIP1, PTCD2, C1GALT1C1L, MRPS12, DPM1, AAMDC, MXRA8, ACKR3, PEDS1, EMC7, ENTPD6, TANGO2, ZNF277, ATP1B1, DNAJC5, MAP3K7, ARFGAP3, H1-0, KAT7, UHRF1, CDK2AP2, SUCLA2, TMEM255B, FEZ1, P2RX6, CNIH1, HS1BP3, ABRA, TLE2, SLC2A6, PLCB3, MTCH1, ZNF385B, RBM18, UBAP2L, MGST3, SORBS3, NANS, CA14, CTSZ, ATP1A1, TIMP3, SRRM3, TPT1, ANXA7, AMMECR1L, CRMP1, CERK, TRIQK, ARMC7, PSKH1, TBC1D16, TMTC1, RPF1, LBP, ANKRD42, RAB11FIP5, DDX60, PTP4A3, MRPS25, ENG, GPC1, CCND1, SMYD4, PRDX6, ACAP1, COXFA4L2, KCTD12, ASB18, LAMB2, TSC22D1, PMVK, DNAJA2, TERF1, SYF2, MRPL46, DBNDD2, DCTN1, PSMC6, SPRYD4, PFDN4, NME2, TIGD7, COL21A1, CAMTA2

Column: mmc3.xlsx-Genes_showing_DE_in_AFR_vs_SR-egid_nov; mmc3.xlsx-Genes_showing_DE_in_AFR_vs_SR-ensembl_gene_id
Caption: ∗p < 0.05. See also Figures S1, S5, and S7 and Tables S1 and **S8**  Table S8. Human AF DEGs, related to Figure 2
Genes (447): CAVIN2, C1GALT1C1L, PTP4A3, TGFBR3, EPS15L1, NME2, RTN4R, ANXA7, GOLGA4, ITGA5, SLC16A14, FGF9, DESI2, TRIM23, DIRAS1, CYBC1, COL1A1, RBPMS2, VOPP1, PSMC6, GNAO1, MBD3, AMMECR1L, CCND1, ANKRD11, TRAM2, OLA1, PMVK, SLC39A7, TBC1D16, NRIP2, KCTD6, DGLUCY, LGR4, PRODH, MS4A6A, SRSF8, PAPPA, CCDC12, OGDH, COPG1, MRPS12, S1PR1, TIMP3, LY6G5B, DPYSL3, SURF4, PLEKHM2, TSC22D1, MAST2, PTH1R, PLEKHA2, MS4A4A, CA14, JAK2, SHISA3, KIF22, PCGF5, PRKACB, FDFT1, CNIH1, ZNF385B, MYO9B, LGALS8, SORBS3, RNF216, COLQ, PFDN4, FBRSL1, SYF2, HM13, CYP26B1, ALKBH8, ZNF608, TANGO2, CLIP1, ARHGDIA, RAB11FIP5, CEP126, CALM2, RAP1GAP2, TGFB1I1, KCTD7, CD53, LRRC2, CAMK2D, PSIP1, SDHD, INHBB, PTEN, GPC1, CHGB, B4GAT1, PPIL4, E2F3, LONRF1, MTCH1, NKX3-1, DNAJA2, IFT22, ITPK1, SNX22, COL3A1, SNN, TMTC1, TASP1, ZNF277, KDELR2, FYCO1, ZKSCAN5, CNTF, CEP20, PSMA6, SMAD5, TRIQK, SUCLA2, KDM3B, POPDC1, SLC25A28, LAMB2, MPV17, PSMB1, SGCD, CCDC69, NID1, ZNF875, TTC23, MRPL46, STAT4, JAG2, FAM3C, ESRRA, TECPR1, ELN, MIEN1, ILF3, TERF2IP, PRKAB2, SEC61A1, KRCC1, FBXW5, RPF1, CTSZ, TMEM255B, RCBTB1, TMOD1, THAP10, CYBA, SDC2, KRT10, WBP1, SGTA, MRPS25, ECSCR, ATP6V1G2, POPDC3, HMGXB3, GALNT15, ARMC7, TMCC2, GRSF1, TNIP1, UQCRH, SLC17A9, THYN1, GAS6, RASSF8, PAIP2B, CDH2, HS1BP3, ANKRD33B, RELA, HCN4, FBXO31, HADHA, CXCL12, SRRM3, ACKR3, MPI, ZNF564, GRK5, DBNDD2, DHX37, AVEN, FZD5, PGBD4, PEDS1, ODC1, RPS6, COXFA4L2, HINT1, SHMT2, KAT7, FGFBP2, ALDH5A1, NPAS2, NANS, TMEM167B, CCSER1, FGF1, USP54, TLE2, PSMG1, FZR1, UBAP2L, H1-0, SYT7, PPP6R2, PSKH1, SBDS, ANGPTL1, COL23A1, DPH3, CERK, DBNL, C1orf122, SNX17, TM7SF2, COX7A2, MXRA8, DHRS11, PRDX6, DYNLT2B, PPIL1, TNK2, UAP1, MSI2, USP10, ICA1L, DNAJC5, MRPL13, OXCT1, PDE4C, P2RX6, SAMSN1, HOPX, COX7C, BAK1, GRAMD4, COX17, SYDE1, HMGXB4, VCAN, SEL1L, PANK4, HMG20B, SLC30A1, LMOD2, DYRK1B, SELENOK, TEX2, CAMTA2, ADAP2, BAG1, LBP, MAP3K7, THOP1, KLHDC8B, CALHM2, ZMYM5, WDR82, SHB, ENTPD6, NECTIN1, TPT1, CACNB2, SF3B6, SLC27A6, IFT122, SMYD4, PITPNM2, AMZ2, ANKRD42, MLLT1, SHARPIN, CALU, BACC1, CLPX, ZNF302, ACAP1, CHADL, SDSL, CUL4A, TEAD2, ENO1, LDHB, MEDAG, SLC43A3, TMEM71, ANKRD1, ATP1B1, RFLNB, MRPS35, PSMD6, MTA1, EMC4, CNR1, NT5DC2, FEZ1, AP3D1, ATP1A1, PSMC5, IMPDH1, ARHGEF17, ENG, HDIP1, AAMDC, PFKL, COPS5, CDC37L1, MRPL44, TPPP3, C8orf88, ZNF318, TPD52, SLC2A6, TIGD7, FXYD1, NAP1L5, LIAS, LAMA5, RASD2, PTMS, FBXL5, COL21A1, DENND2A, ATP5F1E, PCCB, FGF12, KLHDC9, DPM1, STYXL2, KCTD12, ZBTB44, EDF1, POLR3GL, HEG1, B3GALT2, C1QTNF1, SOCS7, NSMF, NECAB1, DDX60, TIA1, OSTM1, RABL6, SPRYD4, NIBAN2, EMC7, RPL8, LMAN2L, UHRF1, MDK, PLCB3, POLD4, KCNIP2, PRPF6, WNT2B, ZMPSTE24, SELENOI, TLE5, MSS51, PTPN23, LDHA, MPC1, CYTH3, PPP1R12C, BTF3L4, UBE2Z, PDLIM5, HPN, SOX15, RAB4A, COX8A, NDFIP2, SLC40A1, ASAH1, SLC25A16, RBM18, RIMKLA, NUP210, ARRB2, GNAL, ACTA1, ABRA, NR0B2, OSER1, RACK1, CDK2AP2, SRRM1, CRMP1, DHX29, MYBBP1A, IRAK3, QSOX1, COPE, RANGAP1, MTR, PTCD2, SLC37A4, SEC22B, IL11RA, TUBB4A, FKBP5, FAAP100, PMF1, SEC13, NTN1, DCTN1, ATOSB, STARD7, VAMP8, LOC124900286, CCSAP, AP1B1, BMP1, HMGN2, PTGES2, CSDC2, TMEM214, ASB18, KLC2, PPTC7, SEMA4D, LCN6, HSD17B8, MGST3, SORBS2, CFL1, TPCN2, RAB32, FHOD1, ARFGAP3, LCN10, TERF1, LRRC14B, SUPV3L1, ATP11A, CMPK1, RRS1, UBA7, LRRC59, PRKG1, RPS11, C1orf50, ETV4, IFT74
